Paper: PMC4662488 (part 2 of 3)
Source: Rummagene, which extracts columns of genes from supplementary tables. Genes are given as human symbols even where the study used another organism, and not in the table's order.

Column: oncotarget-06-19246-s002.xlsx-COSMIC-Masternak_Venn_Lists-Unnamed_2
Caption: COSMIC genes overtargeted by upregulated miRNAs and 76 COSMIC genes overtargeted by downregulated miRNAs (**Supplementary Table S1**)
Genes (2272): RGS16, TET3, TMC7, PRR5L, PHF20L1, CEP170B, KIFC2, H4C14, RAP1B, JDP2, EPHA5, PLS1, SLC5A9, SACM1L, GLDC, ERO1A, TNFSF9, CRIM1, RAB22A, DUSP22, TRAM1, ZNF385B, NKAP, IL1A, SMAD7, STK39, GANAB, GAD2, VOPP1, TRHDE, SSR3, DCAF15, DHX30, CYB561D1, BCR, EYA3, KAT2B, SLC9A2, TAF5, OXTR, TRRAP, NAB1, SV2B, CLINT1, KLHL23, LIG3, KCTD14, ZNF264, FXR1, B3GNT7, CDK14, PIM1, TSPAN18, COQ2, EPB41, BAZ2B, ADAM19, G6PC3, RNF220, SCN2A, SRSF7, CENPF, DENND10, CRADD, CEP120, STIMATE-MUSTN1, VANGL1, SKP2, TSLIG3A, SOX17, MAGI3, CPA4, SERPINE1, CACNA1C, MOSMO, BIN3, EGLN2, PARP16, ZNF516, PLD5, MGA, ARHGAP26, KIAA0930, APBB2, DNAJC13, TKT, ITGA5, TSPAN33, SFXN1, PCGF3, NSMAF, MTTP, EI24, TBC1D15, PRKCD, RAB40C, C9orf40, SLC35A5, SUCLA2, PPP2R2A, MAP3K13, H1-3, BPGM, SLC25A12, G3BP2, KLRC4, ARFGAP1, FAF2, EPC1, NOD2, PKNOX2, PALD1, TRIM28, DAD1, NXT2, NFE2L3, ARHGEF5, PBRM1, TGFB1I1, SH3RF1, FA2H, STARD7, SLC35C1, KCNC1, HCCS, XPOT, YPEL2, MBOAT1, NOTCH1, STK17B, SPATA2, ZBTB5, COL15A1, NUDT4, RTN4R, MAF1, BICD2, PPAT, AP3M2, ARHGEF15, DLGAP1, KIAA1549L, BAHD1, GGA3, ADAT1, UGGT1, MCL1, EPHA2, ARHGAP21, LSM11, EPB41L5, GPC4, NKX3-2, AHCY, NCEH1, KCTD7, ASCC3, EOGT, ADRA2A, MIS18BP1, SLC25A24, ZIC2, FRMD6, ARNT2, SYT7, TUSC2, SBK1, RAB13, OVOL1, UBE2G1, SNN, TFAP2E, CCDC71L, PLAGL2, NUP155, RHOU, GID4, PEG10, RNF170, OSBPL2, SEL1L3, SEC14L1, KMT2C, PHACTR2, RNF20, GRB10, PHF6, ACAP2, USP32, SLC30A7, CS, DCPH1, DPYSL2, ADGRA3, AGO1, HSPA5, CASP7, CEP152, SOCS1, WDR37, ZBTB10, MYCBP, LIN28A, PACS2, IGF2R, RAP2C, ATG5, KRAS, IL6, LPGAT1, MPDZ, RAB30, SLC16A14, CAV2, BMPR2, USP24, PPID, LSM12, TUSC3, REEP3, MFAP3L, UFM1, LMX1A, MYBL2, NR3C2, GREB1, A2M, IGDCC3, SACK1F, RIMOC1, ERC2, MSR1, LIPM, COL19A1, POU4F1, MAPK6, CNTRL, C9orf72, ARID3A, P4HA1, BCOR, PPTC7, ZDHHC6, RFTN2, LHX5, TMED5, CRK, SLC22A5, LARGE1, HS6ST1, ZNF207, TAB2, TSPYL5, ELL, IDE, ADM, STX3, ATP7B, CGNL1, PIP4K2B, SLC10A4, PTPN13, SNX30, ZMAT1, BRAP, RAB23, PGM2L1, CDKN1B, MTPN, CCDC97, SLC10A7, SIX1, THAP12, SCN4B, PRR4, KCNJ11, DNAL1, TAF13, GPAT4, ERGIC1, MECP2, PSORS1C2, HOOK1, LIPH, C1GALT1, KCNA6, CYP24A1, IDH1, MKNK2, CCL3L3, KCNK1, NATD1, MTFMT, EFHD2, GOLGA4, CEP85, CDC25B, AP1B1, RPL30, MEIS3, P4HA2, SLC38A7, COL13A1, ICE1, RTKN, ZNF879, AVEN, SERF2, SCAMP1, GALNT4, RNF157, CTTNBP2NL, ALDH7A1, MAL, HAND1, FOXJ3, FZD3, MAST3, CNOT11, BRAF, CACNA1G, NIPBL, PELI1, PSMA2, TRIM33, CCNG1, ERCC6, PARP11, RCBTB1, PRDM1, SLC52A3, CMC4, MOB4, ADAM12, NECAP1, ZBTB16, MMD, PHAF1, RGS17, DLG5, LTN1, LMBR1L, PLEKHH1, TTPAL, ENTREP2, DGCR2, OTUB2, PIGA, ANKRD13C, GATA4, PEX11B, KCTD10, ANGPTL2, NAGK, ATRNL1, RBM38, SOBP, LATS2, STC1, TASP1, ZNF668, PRR14L, STXBP5, SLC45A4, PFKP, CA9, MCFD2, DVL3, TBX5, DOCK4, SMAD4, BEND4, FAF1, RPS6KB2, HDAC5, SLC25A51, E2F6, PRUNE2, FAM81A, MYC, PRPF40A, RASGRF2, LRIG1, TTC39A, PXDN, TRIB1, SAMD8, TRA2B, ABCC4, SIK1, TMEM87B, SH3GL2, CHAC1, DCLRE1C, A1CF, CDC42, PPM1H, CAPN5, DNAJC1, RORC, ABR, FBXL12, HOXA1, ACER3, TBC1D32, BAK1, SULF1, GRIN2B, SLC2A12, CDK8, DDB1, RASGEF1A, MTDH, SDK1, KHSRP, BDP1, UBXN4, JAK1, GHSR, SLC2A3, SCN11A, SLC7A6, CD2AP, MATR3, COL14A1, CPEB3, FOXD1, ARL4A, MAST4, MTCH2, SPIRE1, IGSF1, CYSLTR1, PPRC1, CTIF, AP2A1, NPEPL1, CDC25A, SEC61A2, BRD1, OSTF1, NCALD, TRDN, ATG4B, RAB31, ZNF780B, MFSD6, GPN1, VPS33A, CCDC28A, CCNT2, CRYBG3, LACTB2, EIF2S2, ACTC1, CARS1, CANT1, CLEC14A, MMP14, AGO4, GUCY2C, ACER2, GNA12, TMPRSS11F, SPAG9, FNDC3B, COL4A2, CARM1, GDPD1, PGRMC1, SNAI1, AIFM1, ARRDC4, ZNF473, PLD3, CD200R1, UHRF1, HBS1L, ADARB1, MYB, PRKAG2, ARF6, PPP3CB, SYNGR3, FGFR3, LYPLA1, MBNL2, MINPP1, EEF1A1, CBX3, NMRK2, COL10A1, BRMS1L, TSPAN2, CPSF2, TMEFF1, PHF3, ATP1A1, DMTN, KSR1, PAPOLA, SLC22A23, EGR2, PPP1R2, SLC20A1, CAPN3, GTF2I, SLC9A4, UFL1, TMEM41B, TNIK, UBAC1, PSMD11, SAMTOR, ACTA1, FRAT2, TBX22, ATPAF1, GLI2, MAN1A2, VCF1, ABCC10, TAF4B, SPRED3, USP38, PTPRO, CALB2, NDUFAF3, SFSWAP, SOCS3, SH3RF3, CCDC6, TMEM181, TBC1D2B, TBC1D30, DUSP4, LGR4, TOR1AIP2, FHIP2B, CPNE5, DIDO1, PRTG, PALM3, MAZ, HERC3, TRABD, PTP4A1, CCN2, SBF1, TET2, TARBP2, MARS2, TP53INP1, GIPC1, TTL, CDKL2, UBE2E2, NID1, DAB1, MYH11, RPS6KA6, RPL39, HAO1, EML1, ETF1, CNOT4, CARMIL1, CLCC1, LNPEP, TET1, TEX9, GNG10, SIRT1, HECA, MEX3D, ITGA8, WDR7, SHOC2, FBXO28, TGFBRAP1, SLC7A10, MTF2, EZH2, PLA2G3, ATXN7L3B, FGF5, VSNL1, STARD3NL, YTHDF3, CCDC43, STARD5, ZNF275, MTM1, ZKSCAN8, FGD1, ACIN1, HECTD3, KATNAL1, NDEL1, UBAP2, PTPDC1, AGO3, BZW1, FBXL19, CTDNEP1, SURF4, PRRG1, SNX5, RAVER2, MAP3K5, RPGR, CAMTA2, SLC60A1, L2HGDH, TTLL4, PDK4, LEPROTL1, ABCB7, PCDH20, HIVEP1, USP2, DPH3, PDCL, CLDN12, F2R, LACC1, CLUH, MARF1, TNRC6C, HOXB1, ETNK1, SLC25A30, SCN1A, MOB1A, ABCC5, PCDHB8, C3, FREM2, ZBTB38, RASSF4, MTMR1, HMGN2, NFE2L2, PRPS2, TRPS1, UHRF2, RESF1, NACC2, NPM1, INPP4A, PAX9, SOX13, PCGF5, RC3H2, TCP11L1, ADAM11, ZDHHC17, PHLDB2, CECR2, COL1A2, SNRPC, CLP1, SEC22A, ZNF410, RB1, KIFAP3, MPP7, NSF, KIAA2013, ATAD2B, LMLN, NRAS, PANX2, WNT1, DCBLD1, TMEM41A, PPIP5K2, NTN1, ANKRD52, SCD, NCBP1, KLHDC8B, NKD1, HOXD1, H4C15, ALDOA, SLC66A1, DIS3, SEMA4C, DMWD, MEX3C, FAM135A, AMER3, TASOR, HMGA2, ITPRID2, GPR137, RALB, CHRD, E2F7, PLAG1, PITPNM3, KANSL3, FGD6, BLTP3B, CCDC148, C2CD5, PIP4K2A, NRG3, RIPPLY3, TGDS, TTLL7, SPRY2, CPEB2, CILK1, PAK1, B3GAT3, EXPH5, IL13, SENP5, STYX, SMAD6, TMEM86A, ABHD5, RASGRP3, KLHL15, OSBPL3, NAA30, CTDSPL, YPEL1, PPP2CB, SLC38A9, JAKMIP2, PHF14, MAPK11, SPTBN1, H3-3B, BEGAIN, NR6A1, CASP3, UBAP2L, BAG2, LARP1, ZDHHC20, ADAM10, ADO, CDC34, STT3B, ARHGEF26, TRAPPC14, AP1S1, PTPA, KLF4, ZBTB34, INO80D, BLOC1S5, DDX19B, LYST, HIPK1, THBS1, GALR1, GNAL, NCOA6, TNFRSF11A, CEP68, IQCB1, EVI2A, E2F5, LIN28B, PECAM1, PLEKHO2, STOX2, PFN2, ZNF784, B3GALT1, PNRC1, IGSF3, SATB1, PGR, TNFRSF21, KLHDC2, DNAJA4, CPNE8, PSAP, LCP1, STK40, RPS6KA2, GSR, HABP4, TBC1D4, SEC22C, MOV10, GDF2, TNRC6A, ADIPOR2, PLCXD2, RAD23B, PLPP5, GNPDA1, BRWD3, RECK, SRGAP1, BCL2, RGS9BP, REEP4, RNMT, ZNFX1, TMEM45A, NUAK1, PPP3R1, CALU, ELOVL5, ITSN1, CTDSP2, ENTPD7, CHKA, MEIS1, TRIO, MAT2A, ELAC2, ANKFY1, TRAM2, PPM1E, KLHL24, CCNK, TMOD2, ZNF202, ASNS, SEC16B, ZC3HAV1L, SLC26A9, SOCS6, RBM19, MIEF1, E2F2, KCTD20, ANXA11, ZSWIM5, PPP4R1, LYSMD3, BTBD9, DNAJA1, COL27A1, RDH14, SLC67A2, DDX19A, NGF, GAPVD1, CADPS, SLC25A20, LRIG2, ERMP1, C3orf52, SEMA6B, SLC6A9, ATP11C, DDR2, RFX3, PRICKLE3, TMPRSS2, RSF1, MAP3K2, HSPB7, PBXIP1, NDST2, MSANTD1, DLGAP4, MAP3K1, CD276, SLC35A4, POLR3G, NKAIN2, TRPC4AP, RIF1, ARSJ, GADD45GIP1, HSP90AA1, MTMR12, NAP1L3, ADRB1, CTSC, PON2, LAMA3, WNT9A, ARHGAP32, TBC1D10B, SKIL, CNKSR2, WDR33, MAP4K3, MCM3, ANKRD49, LPAR3, BCL2L1, SET, PGM1, TEAD3, SEC31A, EIF2S3, DERL1, HDAC9, CHSY3, CELSR1, ARHGAP44, SLC5A11, ARHGEF18, DEPDC1, RIMBP2, IGF2, PRSS35, SRSF2, SNAI2, LGALSL, MIER2, ZNF148, GPATCH2, SEC23A, UBN1, ACSL4, CXCR4, ADSL, STX17, SLC7A1, TMX4, USP37, UBR1, MT-ATP6, CCNJ, IRF4, ACTN1, FLVCR1, CCSER2, GPR156, RAB8B, EP300, ZNF35, AEN, PPIL4, KLHL31, GNL3, FAP, RNF122, IGF1, KREMEN1, CASP9, TSPAN3, INSIG2, ERI1, CD69, SMARCC1, NRBF2, COL4A6, ACVR1C, CEP135, ARID3B, PAG1, HK2, TRANK1, REV1, CDH22, FGF20, SPINDOC, HEPHL1, URB2, SH2B3, SMAD1, ZNF512B, PPAN, RAB11FIP2, B3GNT5, SALL3, MSMO1, P2RY1, UBE4B, ATXN2L, AHCTF1, XK, TLX3, PURG, CYRIA, AHNAK, HMOX1, AJAP1, DDIT4, MEGF11, DUSP16, TTBK1, NREP, KCNJ6, ADAM22, BAZ1A, CEP170, ARHGEF7, ADAM17, SYT2, SLC1A1, GRK3, ARMCX2, DBF4, UNC5A, ITPRIP, KLHL28, RAB11FIP1, KCNC4, MAFG, RSPO2, SESN1, TRPC6, CBX2, SLC8A2, RASSF9, SCYL3, SF3A1, KPNA2, ZNF746, DOT1L, OMG, SLCO5A1, PEAK1, TRPV6, ZFYVE26, ATOSB, TMEM131L, SLC30A1, ADAMTS19, TMPPE, ARL6IP6, PEDS1, L1CAM, FNIP1, CEP164, SNX1, CEP97, DOC2A, RWDD4, MPV17, ITGA3, C1QBP, THBS2, DCUN1D3, ZNF573, POLR3D, COMMD8, B3GAT1, LRRC3, PROSER1, GOT2, ARL5A, PLXNC1, PRLR, ICMT, THOC5, SUCLG2, BRWD1, UBA2, FNDC3A, CHORDC1, ANAPC5, C6orf120, DOCK7, NID2, DDI2, SLC5A6, TXLNA, PLCB1, SCRT2, KATNBL1, TECPR2, UXT, PHOX2A, CD46, ZNF608, ZC3H7B, ZYG11B, TRIB2, PPP2R3A, HARS1, PDGFRB, RPRD2, GALE, DCTN4, RABGEF1, THOC2, TNFRSF1B, TLCD4, ALS2, SUV39H2, NOL4L, RPS6KA5, GCNT4, FASLG, KIF16B, MITF, LRFN4, YTHDC2, PPP2R1B, CAMKV, CCNE2, ARCN1, HMGA1, NFATC2IP, FBXO34, TPRG1L, CYP46A1, HTR4, IP6K3, CHD1, CPED1, SLC35B4, DENND11, DUSP9, NAV3, GSK3B, RANBP9, AGL, BFAR, COL4A5, CBLB, BACH1, MAEA, MLXIP, PWWP3B, MMP11, CTH, GOLT1B, ESRRB, BNC1, IRX4, PIK3R2, SSX2IP, SH3KBP1, PPP3CA, SETD7, DENND2C, FAM110B, EIF4A1, RPS24, ATXN1, SLC38A1, EAF1, ZNF697, PLXNA2, GNS, CD200, CCDC117, PDSS1, RRAS2, BHLHE40, PTPN21, SMAP1, RICTOR, COASY, HOXA5, TRAPPC1, ZNF655, RAB38, ZCCHC2, DENND4A, CTNS, NLK, GUCY2D, NAP1L5, SALL4, CYLD, KCNN3, GPSM1, USP10, UNC5D, NLE1, GMNC, DDX52, PLEKHG6, EDN1, RRAGD, POLQ, MGLL, ELF4, NPHP3, ZNF710, FEM1B, SIRAL1, APCDD1, PTPRK, RPL9, PRKAR1A, KIF21B, MYBBP1A, RHEBL1, FOXO3, ARAP2, CDH20, DMP1, MFSD11, DUSP18, ICOS, CDK5R1, OXSR1, PRPF38B, OLR1, BCAP29, PPP1R14C, KRT18, KLF10, IER5, SNX2, ECT2, RGS20, KCTD8, NUP205, ZNF462, STAC2, PHTF2, ALDH6A1, LRIG3, UBE2J1, ARMC8, GATA6, HOXB8, GPR150, LRRC17, DYRK2, AKAP7, DTX2, PTP4A2, KDM6B, TRO, SNX10, EYA2, ACBD5, ZNF583, LRRC58, GARRE1, TBC1D19, MCM3AP, KCNC3, CHIC1, CAPRIN2, LHX8, COL22A1, PER3, REST, SLC25A23, SEMA6D, PRKAA2, NRTN, ETNK2, HNRNPU, CTNND2, SUB1, RAB3GAP2, GRSF1, BIRC5, KIF3A, PKD2, LCORL, ATAT1, RPS4X, CSNK1G1, SLC25A18, XKRX, HPGD, CRY2, NUP210, RSPRY1, SHTN1, PTPRU, KIF23, COL5A1, CHD4, DCX, VSIG10, FRZB, SLC25A27, MNT, SPOCK2, INTS2, EGR3, VANGL2, FZD2, LRP3, PRMT2IP, PPARGC1A, EPG5, ABCB9, EPC2, RNF7, SLC4A4, TEAD4, COTL1, SLC35D2, GPR137B, ASB4, DKK3, NR4A1, MARK1, EFCAB14, DLC1, WASHC4, EIF3C, CDKN1A, FARP1, DRAM1, CASP2, RELCH, RASD1, CLDND1, PAFAH1B2, UBE3C, CRB2, S100A1, ATF1, COL9A3, GPR63, SLC30A10, FKBP3, GRHL3, EDC3, MAP3K3, GRID2IP, PRSS22, PPARA, ADAMTS8, TBKBP1, CAP1, GRHL2, RAI14, ADRB3, BRD10, WNK1, GATM, SIRAL2, ENPEP, POGLUT1, COL4A1, PRRC2C, DAB2, MAPRE3, GDI1, COL24A1, IL10, RLF, CCNE1, USP15, MAPK9, PDE4B, DLG4, MYO1F, PCDH19, STRADB, NIPAL4, CCNL2, ULK1, GRAMD2A, OTUB1, MTUS1, UGCG, GALC, NME6, CSGALNACT1, AZIN1, ADAMTS15, ST3GAL1, TPP1, RBMS2, KLHL6, EPHB2, NSMCE2, PSD3, TRIM67, CPSF4, LINGO1, PGCKA1, TRIM41, KLHL42, MKRN3, MOB3B, FBXO32, UBFD1, PTPN2, IGF2BP1, CCND2, PCK1, DUSP2, DPY19L1, CCNY, SLC10A6, ZNF322, MAP4K4, TEX261, MZT1, IDH2, SLC30A4, CEP350, NABP1, CELSR3, PRRT2, METAP2, NCK2, GCNT2, HAS2, ADAMTS5, STAC, NPSR1, NUDT11, PTPN9, RAB36, DLL4, GZF1, KCTD17, SF3B2, PHF8, TRIM71, BAZ1B, GYS1, F3, CACNA1D, SPTBN4, VAMP7, ABL1, TNIP1, CPD, MSL3, RGS6, COIL, CHST3, ITGA4, ARK2C, CEP76, ZNF780A, USP47, NEK3, DPP3, ZFP36L2, SLC38A2, CYTIP, PUS10, SND1, GIGYF2, QKI, IGLON5, RPUSD3, NEFL, GPR45, THRSP, TXNDC5, HSF2, RASGRP1, PRKAB2, GNPTAB, KLHL12, ERMAP, FLVCR2, RCN2, SLC12A9, SLC9A9, ESCO1, RNF145, FRMD5, RPS27A, BRPF1, SERP1, MED28, NSG1, VGLL3, ZNF652, ST8SIA4, PON1, NME4, HDIP1, DNMT3B, ENC1, FUT4, CRTAP, PKIA, SCN9A, CHD5, DEPTOR, HRAS, IVNS1ABP, GPSM2, PRPF8, MRS2, BID, TIMM17B, PLPP6, EDRF1, SUSD6, AMMECR1, NADK, BCL9, MT-ND5, GNG5, ZNF25, VASH2, CCNB1, SPRYD4, OAF, DARS2, CCAR1, NYNRIN, ABHD2, SEMA4G, LIF, MIOS, VIM, DOCK1, UNKL, STARD13, PYGO2, ASPNAT, AP1AR, HOOK3, HOXC4, OVOL2, ARFGEF1, HYOU1, B4GALT1, MTPAP, KCNQ2, ULK2, POGLUT3, SLC9A8, UBE2QL1, IMPG2, PICALM, SLC11A2, USP14, RCN1, TMEM121B, EIF4G2, KLF9, MAP9, RNF6, SULF2, MDFI, TGFBR3, PHPT1, PANK3, ANKHD1, EHD1, EEA1, DRD1, IFNAR2, PDP2, FAM199X, SNX33, IFI16, AMMECR1L, CAMK2D, NUS1, ATP8B2, MIA3, CCR7, KDM3A, CLASP2, USP48, TPPP, RACGAP1, DSTYK, ZC3H18, INPP5D, ADRB2, JPH4, ISLR, FGF4, RUFY3, SLC35D3, WIPI2, TCERG1, OGG1, DUSP1, LIMD1, PPP1R18, MT-CO3, ANO4, AKAP10, MAP2K1, DMAC2, DPF2, PMAIP1, ACOT11, CUL2, CHFR, ERLIN2, LBH, MLLT10, MAN1B1, FNIP2, WNT7B, TCP11L2, TMEM64, RRM2, PTGS2, HNRNPUL1, DRAXIN, SGTB, TAB3, PDGFB, LRRC8D, SACS, ABL2, BBX, ZDHHC7, ABCF1, TXNL1, DERL2, TULP4, PTCHD1, NEMP1, SREBF2, SEC24A, LBR, PPP1R15B, AAK1, AACS, STARD3, CPM, COL3A1, PIK3IP1, HS2ST1, FAM13C, APBA1, TLCD3A, PXK, MCF2L, TMEM26, APOO, ERLIN1, GBF1, COL5A2, GMDS, NUAK2, TRIM65, ACADM, ZNF506, HMMR, SAFB, RABL6, TRPC3, FRRS1, LRRC20, BAX, KCNJ12, ZMAT4, UCP3, R3HDM1, DGAT1, DAPK1, UBN2, KPNA6, ZCCHC3, UQCRC1, DHX36, BECN1, DZIP1, ELP1, DNMT1, TUT1, TSC22D2, RRAD, CHL1, CDH1, NXPE3, CCND1, CTC1, CBY1, HOXA11, MYCL, PPP1CC, SCN8A, BCL2L11, MAP1B, TRPM6, RBM14, NKX2-5, RBM47, LDB3, COL11A1, GDE1, FHIP1A, RFX2, ACTL8, SMIM3, GALNT10, NUMBL, TRPC7, USP3, SLC7A11, RDH10, NEURL1B, SLC31A1, PIEZO2, MDN1, KBTBD8, MSTN, MAPK8, GPR146, MYBPC1, ATP10A, LAPTM4B, EXTL2, CCDC93, USP45, ANKRD63, MYORG, PFKFB3, TMED7, EPB41L4B, DNAJB9, TMCC1, ELOVL4, ZBTB41, RELL1, RBM3, AP3S1, OSMR, MIER3, SCP2, ZBTB39, PSMD13, MSI2, FYB2, EFNA3, FASN, ZNF770, DMXL1, IL2RA, RAB8A, MYO9A, TMED2, COL9A1, CACNA1E, ASXL3, KLK10, ATP2B1, CDCA7, CNOT9, MGME1, GRIK2, RAB32, KCNJ15, IFNLR1, RASA2, CFI, SEMA4F, OCLN, PPP2R5A, BEAN1, SAP30BP, TANK, CHST12, TMEM143, RAPGEF4, SCN5A, LONRF3, NEDD4L, ETV3, RALA, IPMK, COPS6, NOLC1, RLIM, MASTL, KPNA1, IGF2BP3, KMT5C, HTRA3, ZBTB18, SLC1A4, ACVR1B, GTF3C2, NAP1L1, GRM3, ZNF233, MBTPS2, EZH1, INTU, SOCS7, MED8, KLF8, ATP5F1B, TAOK1, GDAP1, EIF2B1, EGLN3, SUPT5H, LEPR, TBC1D20, DUSP10, TRPM7, INSR, RRP1B, TPD52L2, GPR75-ASB3, CPOX, INPP5A, ARHGAP28, GLUL, STRIP1, SLC25A36, ERCC4, PHETA1, HUWE1, MYNN, EED, PER2, DGKZ, KCNA4, ARL4C, TMEM65, PMP22, CREBL2, SETD5, RND3, TAF5L, CNTN4, SUFU, CYTH2, ATG16L1, BCL11A, TMEM106B, DMRT3, ASPM, VAV3, POLR3E, PIAS2, P2RX1, ADAM9, TNKS2, GFOD1, ZNF362, KCTD21, JARID2, NCOA4, GNB5, ARPP19, ALDH5A1, PRKCI, NAPEPLD, SLC36A1, OSTM1, POLA1, EIF2AK3, ALPK3, CSTF2, TNFAIP3, CDK2AP1, ADAMTS20, ADAMTS12, RETREG3, RNF34, USB1, PKN2, H1-0, RAB3IP, ATP8B4, GALNT2, DDX46, ATF2, ZNF644, ARID4B, VPS26B, PLA2G15, DUSP7, CHD9, PRELP, STX2, SYNPO2, SLK, FRMD4B, CFL2, MAP3K12, ATP1A2, OGA, HLF, B4GALT4, UBE2O, SLC6A3, CACFD1, FAM43A, PFKFB2, CEMIP2, PREB, LHX9, REEP1, MICAL1, FRMPD1, IGF2BP2, PNOC, TSC1, RPRD1A, SRP19, FIGNL2, SLC17A2, IGF1R, FIGN, MTX2, PRRG3, VAMP3, ENAH, ATP2A2, GPS1, ZNF598, SEC14L2, PARP1, ADRA1D, NT5E, HGF, IDS, NCAM1, OTUD4, POU4F2, TNXB, CYB561, RHOA, RUBCNL, PCYT1B, DAGLA, HOXD13, NKIRAS2, MGAT4A, GOPC, PDCD10, CCNB2, BZW2, ABCA1, SOS1, LCOR, TSPYL4, AKAP12, ADAMTS14, KLF14, KCNQ4, RNF38, GPT2, CSF1, CTHRC1, POU2F1, CAPZA1, RNF44, POM121, ARSB, GPR157, NEXMIF, NCOA3, KMT2D, MAT2B, LTA4H, GREB1L, ARPP21, ATP13A3, MAP7, WDR44, TIMCC, PCDH18, RRN3, PCNT, ADAMTS6, CHSY1, BTBD10, LHFPL2, NKAPD1, MTSS2, ALG3, ITPK1, DEXI, GHR, GABRE, GRPEL2, XKR8, DHX9, COPS7B, NKX2-2, PDHX, TAF9B, DEPDC1B, TMEM165, BMP2K, ME1, ZNF106, PPM1B, EPHA4, FBXO45, VKORC1L1, FOXB1, MRTFB, SMARCA5, RGS8, HNRNPM, LRFN2, TMEM121, PRR14, MIGA2, ZNF703, MATCAP1, CA2, SLITRK2, PITX1, TWF1, LDLR, NUP58, SFMBT1, PNN, RARB, GOLGA1, TTC13, INTS6L, TRAF1, ORC2, MAB21L1, RNF2, RBBP7, CAT, UTRN, CLRN1, NRP2, SNX16, ERO1B, AKAP6, BRD3, FOXA1, EDNRA, BTG2, SOX4, SGCB, GGNBP2, MFHAS1, HERPUD1, EPDR1, AFAP1L2, SLC16A9, HSPA13, BNIP3L, SLC17A5, FKBP7, ZCCHC24, HIF3A, E2F1, BLOC1S6, CERCAM, ARID3C, GTF2H1, LIX1L, MRPS16, ARL4D, MYCN, KCTD5, RABGAP1L, SDAD1, TCF7L2, PBX3, PLOD2, SLC16A6, KCTD3, CBFA2T3, ITGB3, RBBP5, MADD, MYO5B, TBC1D13, GABRA6, CDC14B, HIC2, SLC35G1, PHC3, HIPK2, ABCD2, BNC2, RANBP10, TFAP2C, WARS2, PLXNA4, RBM12, STAB2, TMTC3, ZBTB7C, HCRTR2, AGPAT5, COX7A2L, SOWAHA, WNT9B, MAPK8IP1, ARID5B, SUCO, VSTM5, RGS4, EIF4A3, CHMP3, TOR1B, RAPH1, RAB18, SIK3, MEX3B, SEC24C, GPALPP1, CASP8, RFX6, AP1S3, BOD1, CD86, PPP1R12A, XPR1, NTNG1, ZFC3H1, BSN, GCH1, SMUG1, PI4K2B, MTA1, KXD1, USP49, SLC19A2, CA13, PLXND1, GLUD1, EOMES, AGO2, SLC9D1, PHIP, DCUN1D2, PHF20, MIMS2, SLC44A1, NWD2, CAMSAP1, SBNO1, ATOSA, LYN, UBE2K, RASAL2, STC2, GAS7, YTHDC1, LYVE1, ACSL1, MT-CO1, PSMD7, C8orf58, KIF1B, RAB27B, TTPA, ASPN, ZNF354A, H2BC18, BIRC6, NAGPA, ELFN2, EP400, PCLAF, PXYLP1, NCS1, SEC23IP, DMD, MYO1E, OXA1L, ZSCAN29, GALNT1, EDEM3, KALRN, STX16, RAG1, ZC3H3, ATL3, ATL2, OXR1, HIC1, IKBKE, TARS1, UNC45A, SCAMP2, PRDX3, BTBD3, EPHA3, SLC25A16, RAD21, CNOT12, RIOK3, ABI3, RAMAC, NUP153, CMTM6, GNAO1, GDAP2, TFAP2A, DDX17, YOD1, RASSF10, RNF13, SENP2, HBEGF, SLC35A3, NIPAL2, NELFCD, IL1RAPL2, DHX57, PAWR, STK33, SPECC1L, LOXL2, SRGAP3, PRKCQ, UGT8, IKZF4, DRC9, ARHGEF3, PDE12, BCL7B, BLTP3A, PARD6B, CHD7, SLC5A3, MED13L, STOML1, MAP3K4, CEBPD, LIPT2, SLC35F4, RAB11FIP4, CDK6, FRS2, GOLGA7, ZNF689, SLC4A7, TADA2B, MRPS2, ECPAS, MPL, HNRNPDL, GTF2E2, MT-ND2, SPATA13, SLC16A10, NPEPPS, CCDC120, COL4A3, DLST, TIA1, KIAA1549, GABRB1, RBFOX1, APBB3, THAP2, CASKIN1, BMERB1, SNAP23, FBXO3, SLC25A37, LOXL3, ENTPD4, ZBTB6, RUNDC3B, TCIM, ZBTB7A, FYN, ATP8B1, RPUSD2, ZFP36L1, SESN2, SLC39A6, HAUS8, MTERF4, USP28, BLOC1S2, MTX3, DYRK1A, RTCB, PIK3CD, PPARGC1B, WWP2, RNPS1, RASL10B, TUBGCP3

Column: oncotarget-06-19246-s002.xlsx-COSMIC-Masternak_Venn_Lists-Unnamed_4
Caption: COSMIC genes overtargeted by upregulated miRNAs and 76 COSMIC genes overtargeted by downregulated miRNAs (**Supplementary Table S1**)
Genes (21): LRIG3, HOXD13, GOPC, CCDC6, RAD21, FGFR3, HMGA1, CDK6, ABL2, ATF1, MYB, KLF4, MSI2, CCNE1, NOTCH1, MITF, ATP1A1, RB1, MYC, PRKAR1A, BCL11A

Column: oncotarget-06-19246-s002.xlsx-COSMIC-Masternak_Venn_Lists-Unnamed_5
Caption: COSMIC genes overtargeted by upregulated miRNAs and 76 COSMIC genes overtargeted by downregulated miRNAs (**Supplementary Table S1**)
Genes (48): EWSR1, FANCF, NONO, RSPO3, FUBP1, CBFB, GMPS, FOXP1, TFRC, POU5F1, LHFPL6, BMPR1A, SH3GL1, CDK4, PCSK7, PIK3R1, HEY1, MET, DICER1, FBXW7, KIF5B, MDM2, GNAS, PTEN, PPARG, MUC1, TCEA1, TBL1XR1, YWHAE, IKZF1, BRCA1, SS18, SMARCE1, NF1, H3-3A, XPO1, RAC1, MN1, ATRX, MYH9, FLI1, SUZ12, RPN1, RET, MED12, CDKN2A, NOTCH2, GATA3

Column: oncotarget-06-19246-s002.xlsx-COSMIC-Masternak_Venn_Lists-Unnamed_6
Caption: COSMIC genes overtargeted by upregulated miRNAs and 76 COSMIC genes overtargeted by downregulated miRNAs (**Supplementary Table S1**)
Genes (76): CDH1, BRAF, HOXA11, EP300, PRDM1, CANT1, MAP2K1, TNFAIP3, HERPUD1, SH2B3, EZH2, CARS1, KRAS, BRD3, IDH2, PHF6, ERCC4, BCL9, BCR, SRGAP3, CYLD, HOOK3, RSPO2, GAS7, SRSF2, TRRAP, ELL, SMAD4, TMPRSS2, MYCN, TTL, CBLB, PIM1, NPM1, PTPRK, JAK1, H3-3B, SET, CACNA1D, NCOA4, PAFAH1B2, NFE2L2, HMGA2, PDGFB, KIAA1549, TRIM33, HLF, MPL, FOXA1, HRAS, BCL2, MYH11, LCP1, TET2, SUFU, TLX3, TCF7L2, SOCS1, CASP8, PICALM, ELF4, PDGFRB, NRAS, PBRM1, CCND2, MLLT10, SHTN1, BCOR, CCND1, KMT2D, TSC1, PLAG1, CBFA2T3, IDH1, IRF4, ABL1

Column: oncotarget-06-19246-s002.xlsx-COSMIC-Masternak_Venn_Lists-Unnamed_7
Caption: COSMIC genes overtargeted by upregulated miRNAs and 76 COSMIC genes overtargeted by downregulated miRNAs (**Supplementary Table S1**)
Genes (261): SMARCA5, NRP2, GCNT4, PPIL4, LIN28B, DEPTOR, SUSD6, CDK8, MEGF11, TMCC1, MASTL, SLC35G1, ATP5F1B, HOXA1, SALL4, ANKFY1, VKORC1L1, TFAP2C, PER3, CALU, CTC1, PYGO2, ADAM10, NXT2, PCDH20, NUAK1, MTMR12, GLUD1, GFOD1, SCN8A, JAKMIP2, PDHX, DNAJB9, PHTF2, IGF1R, E2F1, ARHGAP44, CNKSR2, SLCO5A1, PLS1, RBM47, EOMES, LATS2, ACER3, ICE1, PDE12, RC3H2, IGF1, SPTBN4, UBA2, MIER3, XKRX, CCN2, TBKBP1, BAZ2B, TFAP2A, TBC1D15, MAP3K3, TPD52L2, CHIC1, ETNK1, MAF1, ATP13A3, PARD6B, CRK, CHFR, SOWAHA, SEC24A, RAB11FIP2, NREP, ETV3, POGLUT1, PDK4, WNK1, GABRB1, WARS2, CTH, CCDC43, IVNS1ABP, ARPP19, RAP2C, C1GALT1, OTUD4, HNRNPUL1, GDE1, ULK1, MAP3K4, MAPK9, EPDR1, OAF, RTKN, TWF1, DLG5, SND1, MRTFB, GTF2H1, VAV3, PRRG1, ARFGEF1, MAGI3, AGO4, SH3KBP1, PAX9, MZT1, USP14, MYNN, SLC45A4, DNMT3B, HTR4, ARMCX2, SPRYD4, SF3A1, SULF1, BMPR2, CCNJ, KBTBD8, NABP1, BCL7B, HBS1L, LOXL3, C2CD5, VIM, GLUL, SGCB, SPAG9, RGS9BP, DAB2, SLC19A2, CNOT4, NR6A1, PHF20, PCGF3, MAPK8, TBC1D19, CDK5R1, PPM1H, PSMA2, DCBLD1, EPC1, GNS, KCNC4, ZBTB10, PRKAB2, DAPK1, RAMAC, DLL4, RGS4, SLC25A51, SERPINE1, DNAJA1, ATOSA, MMD, PRKAG2, LRRC8D, NKAP, CBX3, PTCHD1, RAI14, TRIM71, PRRC2C, SLC25A36, E2F7, KIF23, CPEB3, HS6ST1, CCDC120, VOPP1, OXSR1, ARRDC4, ARF6, INO80D, C6orf120, ZC3H7B, WASHC4, TRPC4AP, ARID5B, EDC3, MDFI, AP1AR, GOLGA1, ZBTB34, GOT2, NSF, DDX46, UGCG, AP3M2, SOS1, SLC7A11, TRAM1, PPIP5K2, KCTD7, MOSMO, CEMIP2, TULP4, COL4A1, VCF1, SNN, DMXL1, TTC39A, SLC35A3, AGO2, H4C15, ARHGAP21, RNF38, LRIG2, TMEM121B, EPB41L5, RPS6KA5, DNMT1, AKAP7, PLXND1, TAOK1, CEP85, SLC25A16, COL5A1, ZNF385B, EIF2B1, BMP2K, RAB23, CDK14, NDEL1, ITGA5, DLG4, RCN2, RNMT, ADAM19, OSBPL3, PLXNC1, LHFPL2, ZCCHC2, HECA, HIC2, GDAP1, CENPF, EPB41, TSLIG3A, PTP4A2, SLC5A3, ICMT, ENPEP, MIS18BP1, EYA3, AP2A1, SLC39A6, ATL3, UGGT1, UGT8, CDH20, STRIP1, FBXO28, SLC2A3, CEP135, ABCF1, YTHDC1, NEURL1B, CEP68, RNF157, HOXB8, ABI3, MTDH, ASPNAT

Column: oncotarget-06-19246-s002.xlsx-COSMIC-Masternak_Venn_Lists-Unnamed_8
Caption: COSMIC genes overtargeted by upregulated miRNAs and 76 COSMIC genes overtargeted by downregulated miRNAs (**Supplementary Table S1**)
Genes (787): MICALL1, EVI5, BCKDK, UBE2W, SLC12A6, SP6, DEAF1, DNAJC3, TSC22D4, APEX1, C1orf74, ABLIM1, BANP, MEOX2, ZBTB8A, HAUS3, EVA1A, ZNF436, FAM174B, LIN7C, SLC6A8, ZNF326, RASA1, STAMBPL1, VDAC1, PPP2R3C, VEGFA, DNAJB5, POLE4, EMILIN2, MAP1LC3B, FRK, CRKL, DST, CDS1, GOLM1, MLX, ST6GALNAC4, ZC3H11A, SPG21, FSCN1, SPOPL, FBN1, HES6, VAMP8, BICDL2, AMOT, MAPK8IP3, MAN2A1, ZEB2, PRNP, WLS, RPL7A, S1PR1, SMS, BAZ2A, CHEK1, PDE8B, EIF4B, DENND2B, CUL5, ARMC1, CHST8, TMPO, ENPP4, VCAN, ATG14, VASN, PLK1, DHX15, PNPLA6, RUNX1T1, SLC10A3, CKAP5, AK4, STAG1, OPA1, SLC1A2, RAPGEFL1, FAM184A, PALM2AKAP2, EHMT2, SLC2A1, SRSF10, CEP55, TPD52, N4BP1, PPP6R2, IRF6, SLC71A1, HOXD10, GXYLT1, ASH2L, NDUFS4, CAPNS1, IPPK, ERBB3, TGFBR2, XIAP, TLK1, C8orf88, PLS3, CCN1, PPP1CB, YWHAB, DHCR24, CAB39, ST6GALNAC3, DDAH1, FGF10, INVS, SRP68, PPP1R3F, HYCC2, C5orf24, ADGRB3, RAB2A, NAA15, NR2E1, FBXO10, CUL1, SBF2, SH3BP5, MYL12B, ANKRD13A, TBX2, TBX4, CAMKK1, N4BP2, SWAP70, SLC28A3, BAHCC1, SNCG, SP7, BTLA, SDCBP, PHYHIPL, TRIM2, CDC14A, MRPS25, SYNJ1, THSD7A, ARF1, ZFHX3, TDG, HACD3, LOX, SUN2, GNPNAT1, RPL19, ATF7IP, PRKG1, F11R, PRPS1, TRIM59, FHIP2A, CMTR2, AFF3, BLCAP, SRCAP, MIB1, NET1, TRABD2B, SGMS1, DIAPH1, SLC20A2, WASF3, USF2, ID4, OSBPL6, TMEM184B, EN2, RPL15, RNFT1, PTPN4, ELAPOR2, ASPH, DSC1, GNAI1, EIF5, CCT3, B4GALT6, PTH, CTCF, ATN1, MORF4L2, TRAF3, USP46, CLEC16A, CYP2C8, PITPNM2, ADGRL1, ARPC5, NFIA, SGPP1, MTSS1, PFKM, TRMT2A, ST8SIA3, MGRN1, LONRF1, IPO5, MTMR4, PLK3, FAM133B, KY, AK2, OSCP1, ATP7A, DBT, GIT2, STRN, SMURF2, NANOG, SELENOT, EFNB2, SNX11, ARL8B, FLOT2, KPNB1, NAA11, RMND5A, HMGB1, RAB10, TCP1, DNAJB4, HNRNPH1, NOX4, TBC1D12, TOMM70, HOXA10, CRTC1, KLHL36, CCT6A, DNER, SUDS3, UNC119B, PHF1, MFN2, CHRM1, DCC, NFE2L1, IL24, ULK3, RIT1, ZNF512, CAPZA2, CXCR5, PTPN3, KDM7A, GPR12, ADGRG6, RGS3, NDRG3, RHOBTB3, MED26, KCNA2, ZNRF2, NRIP3, AARS1, RCAN1, PRR12, TSC22D1, ORMDL1, MPZL1, MTF1, SCAF1, JPH1, MT-ND1, BCLAF3, ERMN, RASSF5, GOLGA3, FOSB, HERC2, PRDM15, KIAA0232, SCAI, ELMO1, UBB, EFS, GPATCH8, PHF5A, MTOR, H2BC11, PPIA, CD244, ARL8A, ACTB, COMMD3-BMI1, FGF7, HSPA4, INIP, ALDH1A3, DNAJB12, CTNND1, AP1G1, UBE2Z, POLDIP2, SYNGR2, PPFIA3, CCDC92, CALN1, STK3, FRYL, VPS45, SNX12, NUDCD2, PSMF1, COPS7A, SCOC, RGS5, CNTNAP1, ATXN7L3, PARD3B, SF3B3, MOB3C, PANK2, EPM2AIP1, ST6GALNAC6, YES1, MT-CO2, NPAS2, ITGB8, PHKA1, VCL, ITGB1, ZFPM2, AGFG1, NDUFA2, USP12, COLEC10, AQP11, NRARP, LATS1, GJD2, MBNL3, BHLHE22, ARHGAP17, LRRFIP1, HOMER2, ELOVL6, ZHX1, MAP7D1, UTP4, MAN2A2, RTKN2, HIPK3, LMNB2, DPM2, KIF26A, DCLRE1B, DCUN1D4, NEDD9, TBPL1, ELL2, SCMH1, SNX3, SINHCAF, PWWP2B, AP3M1, TPI1, ACTR2, ST3GAL2, RASL12, LIN9, NRP1, STIM2, TRAK2, ZNF449, VPS4A, PIKFYVE, PI4KB, CDCA4, DGKE, ATP11A, PLCE1, INSM1, SCAF11, APPBP2, CCNC, RPLP1, GRHL1, UBE4A, FAM120C, ID2, KCTD9, RGPD5, MTMR3, INPPL1, PUS7, ABCF2, NCDN, BSDC1, PIP5K1C, ELAC1, RAD9A, ZNF711, HOXB4, CCNYL1, GTPBP1, CCZ1B, DCP2, ITSN2, GABPB1, PLEKHF2, KIAA0825, PHC1, TNRC6B, TMEM245, NKX3-1, ANKIB1, PRMT8, MIS12, TGIF2, RAB27A, VPS37B, MDFIC, MAGI1, DCP1A, ADCY3, TMEM47, SEMA3A, NRL, MRPL17, PRKD3, TBC1D14, PDE3B, CORO2B, GNG3, ANP32A, MACROH2A1, DYRK1B, GNB1, GPR180, ZNF597, ACVR2B, TUBB, FAM234A, FEZF1, NDE1, PNISR, PAN3, BACE1, AKAIN1, PIGK, AXIN2, COX6B1, PSRC1, ENY2, LZTS3, CDC27, RSBN1L, MED21, RNF24, OBI1, XIRP1, RAI2, GABARAPL1, SUPV3L1, FAM171B, FNDC4, SOX11, GSPT2, RAB1B, RO60, KIF5C, ETS2, ACTG1, CISD1, PTPRM, PCSK1N, FUCA2, PDE10A, SAT1, AMELX, ITGA11, MRPS33, RNF103, PAPPA2, MAP4, PRMT5, LIPA, SRPK2, TRAIP, TNRC18, SOWAHC, TMEM184C, CACNG2, WNT3A, RBM24, SRGAP2, GALNT7, OLFM1, CTNNBIP1, SH2D2A, FZD7, QSER1, BIVM, CHAT, CDH2, NCAPD3, GRN, MTMR14, TMEM9B, DENND4C, RPL27, LRP1, CDC37L1, CHST11, TOB2, GHITM, UBASH3B, STK38L, NKX2-3, C21orf91, SAV1, ORC1, MICU3, SMIM14, EYA4, TRIAP1, MYRF, DSC2, MSANTD4, ZNF45, TMEM170A, HAPLN1, PELI2, DENND5B, UPF2, HS3ST2, TMEM25, ZBTB33, PPIG, DENND4B, CALM3, KCNH1, NIPAL1, IFFO1, TRIM26, ANKS1A, NR2C2, MYH10, EPN2, RPS15A, TENT4B, SERBP1, GRB2, KLHDC10, CRELD1, DCAF6, PACC1, PLCL2, C1QL3, DPY19L2, APPL1, RPS27, ZDHHC3, SNRPD1, USP42, LHFPL3, RREB1, DESI2, RFWD3, SATB2, COBLL1, TSPAN5, RXRA, RAD51C, SNAP91, FHL3, RS1, UBE2D1, PLEKHA1, HAS3, USP1, MKLN1, CHST1, TMEM63B, TTLL11, SIX4, ZDHHC21, ZDHHC15, ABHD17C, TFCP2, GPBP1, RUSF1, IRS1, LRRC4, UBA52, TGM3, SHISA7, KCNS3, WWP1, H2AX, UBR3, PRKCE, PPIF, ADAMTSL3, CD40, RPL36A, HLTF, MMP16, SALL1, ANKRD44, CMAS, WDTC1, RFX7, WDR1, ABHD17B, HTT, ITGAV, CNPY4, TMEM266, DUS1L, GFPT2, THY1, RAD51, EIF5A2, CNEP1R1, NEURL4, MAGI2, RASSF3, UMOD, PRPF4, TBC1D22B, NPC1, TAMALIN, CUL4A, CSNK1G2, PLPPR1, SLC25A44, HAT1, KMT2A, NCKAP5, PODXL, LUZP1, MDH2, DCAF12, ACLY, UNC80, RBBP6, RAB14, PI15, ITM2B, FGF2, TMTC1, IFT57, ATP5MC1, H3C15, RCBTB2, GMCL1, GABRG2, GPCPD1, EXOC5, MEF2D, CDR2L, RPS17, NALF1, STAM, G3BP1, DYNLT3, CPEB1, DPCD, ADGRA2, PCOLCE2, CELSR2, SEMA6A, YTHDF1, CMPK1, RNF19A, RHPN2, ATP5MG, ALDH9A1, PACSIN1, PAQR9, OLFML1, PATZ1, LRRC41, C1orf226, INSIG1, TPGS2, TSPAN9, APOLD1, ENSA, RBM45, ORC5, H2AC18, PPP1R12C, FLNC, ZBED6, RAB33B, CC2D1B, SLC35F3, CLN6, SKP1, AIF1L, CCNI, KLHL18, RPL7L1, DUSP15, BMX, EPB41L4A, EIF5A, VPS39, SEMA7A, GTPBP2, RBPMS2, TRIM36, SIAH2, HYCC1, ZNF282, CREBRF, FKBP1A, LRP2, IHH, GMFB, TENT4A, ARFIP1, TNPO1, EVX1, NKTR, TDP1, KIF14, SPSB4, ARPC5L, ONECUT1, FLRT3, DSEL, MFAP3, PDZD8, YWHAQ, EREG, CEMIP, KIF21A, IKZF2, TANC1, IL1R1, SSBP3, YWHAH, RPS15, SYNDIG1, DISP3, DESI1, GAP43, EXO1, JPH3, CLDN11, ANKH, GAB2, NPTX2, HNF1B, FAM117B, PPP4C, RAN, SNX13, NECTIN1, NEK6, PCSK6, RARS1, GLIPR2, SMARCD2, ABCB10, SLITRK1, ID1, MMP13, CEP19, NRK, RPS6KB1, PAK6, CPEB4, GAS2L3, RAP1A, ING5, PLAA, BLTP1, BOD1L1, BCL2L13, CNOT7, DCBLD2, ZNF600, TUBA1B, CKAP4, LMNB1, ADAMTS10, CITED2
